Paper: PMC6486859
Gene lists read by software from the paper's tables and supplementary files (Rummagene). Names were converted to human gene symbols, whatever the organism studied; row order is not kept.

Column: v1.xml--Gene_Symbol
Genes (8): CD38, CDKN1A, CDKN2A, CDKN2D, CXCL8, GAPDH, IL6, TP53
